Paper: PMC12318895
Gene lists read by software from the paper's tables and supplementary files (Rummagene). Names were converted to human gene symbols, whatever the organism studied; row order is not kept.

Column: IMM-176-87.nxml-TABLE_1-Antibody
Genes (17): CCR4, CXCR3, CD4, CD19, CCR6, CTLA4, CXCR5, B3GAT1, TIGIT, IL7R, CCR7, TNFRSF8, CD27, CD38, CD8A, ICOS, CD40LG

Column: IMM-176-87.nxml-TABLE_3-Antibody
Genes (10): IL3RA, CD163, ICOS, FUT4, CD4, CXCR5, CEACAM8, CD19, CD8A, CD14
